Gene lists read by software from the paper's tables and supplementary files (Rummagene). Names were converted to human gene symbols, whatever the organism studied; row order is not kept.

Genes (39): STEAP3 RELA PRDX1 ACSF2 PCK2 ARRDC3 SLC2A12 CD44 LAMP2 SLC2A3 SLC40A1 LONP1 WIPI1 SCP2 PRKAA2 DPP4 RRM2 LPIN1 ACSL4 EIF2AK4 YY1AP1 ATG16L1 GPX4 ALOX5 PLIN2 NCOA4 PTGS2 TGFBR1 NRAS MAPK9 ENPP2 RIPK1 RGS4 NQO1 EGFR KRAS AKR1C2 AURKA TF
Column: 41420_2023_1522_MOESM1_ESM.docx-0-id
Caption: such as GPX4 and SLC3A2 were significantly down-regulated in OA cartilage (Fig. 1A, Table **S1**)  Supplementary material

Genes (25): CDKN1A BNIP3 TXNIP UBC SLC2A1 ZFP36 ULK1 HERPUD1 ANGPTL7 VEGFA ASNS ATF3 CHAC1 HILPDA DDIT4 SLC3A2 BMAL1 GPT2 JUN DDIT3 GABARAPL1 SESN2 TSC22D3 CEBPG SLC7A5
Column: 41420_2023_1522_MOESM1_ESM.docx-1-VLDLR
Caption: such as GPX4 and SLC3A2 were significantly down-regulated in OA cartilage (Fig. 1A, Table **S1**)  Supplementary material

Paper: PMC10329676
